Gene lists read by software from the paper's tables and supplementary files (Rummagene). Names were converted to human gene symbols, whatever the organism studied; row order is not kept.

Genes (2438): A2M, A2ML1, A4GALT, AARD, AASS, ABCA1, ABCA10, ABCA12, ABCA3, ABCB9, ABCC2, ABCD1, ABHD1, ABHD14B, ABLIM2, ABLIM3, ABR, ACAA2, ACADS, ACBD7, ACE, ACER2, ACHE, ACKR2, ACKR3, ACOX2, ACP3, ACP5, ACP7, ACSL1, ACSL5, ACSM1, ACSS3, ACTA2, ACTBL2, ACVR1C, ACVRL1, ADAM12, ADAM19, ADAMTS12, ADAMTS14, ADAMTS16, ADAMTS20, ADAMTS3, ADAMTS5, ADAMTS6, ADAMTS7, ADAMTS9, ADAMTSL1, ADAMTSL4, ADCY5, ADD2, ADD3, ADGRE1, ADGRE2, ADGRE5, ADGRF1, ADGRF4, ADGRL1, ADGRL2, ADGRL3, ADGRL4, ADGRV1, ADH7, ADISSP, ADM, ADM5, ADORA1, ADPRH, ADRA1D, AEBP1, AFAP1L2, AFDN, AGMAT, AGMO, AGPS, AHRR, AIM2, AJAP1, AJUBA, AK4, AK5, AK7, AKAP12, AKAP7, AKNAD1, AKR1C1, AKR1C2, AKR1D1, AKT3, ALDH1A1, ALDH1A3, ALDH1L2, ALDH3A1, ALDH3B2, ALDH5A1, ALG1L2, ALK, ALOX5, ALOXE3, ALPG, ALPK3, ALPL, ALPP, ALX1, AMER1, AMN1, AMZ1, ANGPT1, ANGPTL2, ANK2, ANKFN1, ANKLE1, ANKRD22, ANKRD33B, ANKRD34A, ANKRD44, ANKRD45, ANKRD6, ANKS6, ANO2, ANO3, ANO5, ANO7, ANO8, ANOS1, ANPEP, ANXA6, ANXA9, AOC1, AOC2, AOX1, AP5B1, APBA2, APBB1, APCDD1, APCDD1L, APEX1, APH1B, APLP1, APOBEC3D, APOBEC3G, APOBEC3H, APOC1, APOD, APOL2, APPL1, ARC, ARG2, ARHGAP20, ARHGAP22, ARHGAP24, ARHGAP25, ARHGAP28, ARHGAP30, ARHGAP4, ARHGEF37, ARHGEF6, ARHGEF9, ARL14EPL, ARL4C, ARL4D, ARL6IP5, ARL9, ARMCX1, ARMCX3, ARNT2, ARRB2, ARSD, ARSI, ARSL, ASAP3, ASB9, ASCL2, ASIC2, ASPHD1, ASRGL1, ASTN1, ASTN2, ATF3, ATG9B, ATOH8, ATOSB, ATP10A, ATP10D, ATP13A1, ATP2B4, ATP6V0A4, ATP6V1B1, ATP8A2, ATP8B4, ATXN10, AURKC, AUTS2, AVPR2, AZGP1, B3GALT2, B3GALT5, B3GAT1, B3GNT7, B4GALNT4, BACH2, BAIAP2L2, BARX1, BARX2, BATF2, BBC3, BBOF1, BCHE, BCL11A, BCL11B, BCL2A1, BCL2L10, BCO1, BCO2, BCORL1, BDKRB2, BDNF, BEST3, BEX4, BHLHE40, BICC1, BICDL2, BIN1, BIRC3, BLM, BLMH, BMERB1, BMP2, BMP3, BMP4, BMP6, BMP7, BMP8B, BNC2, BNIPL, BOC, BRINP2, BRSK1, BRSK2, BSPRY, BST1, BST2, BTBD19, BTC, BTD, BTG1, BTN3A1, C10orf67, C12orf56, C15orf62, C16orf86, C1QTNF2, C1orf74, C20orf202, C2CD4A, C3AR1, C3orf18, C3orf52, C3orf70, C3orf80, C4BPB, C5, C5orf46, C5orf63, C8orf88, CA3, CA9, CACNA1A, CACNA2D1, CACNB4, CACNG4, CADM4, CADPS2, CALB1, CALB2, CALCOCO1, CALCRL, CALD1, CALHM5, CALHM6, CALML4, CAMK1, CAMK1G, CAMK2B, CAMK2N2, CAMK4, CAMKK1, CAPN5, CAPS, CARD14, CASP1, CASP9, CASQ2, CASTOR2, CATSPER1, CATSPERG, CATSPERT, CAV1, CAV2, CAVIN2, CBX7, CC2D2A, CCDC102B, CCDC122, CCDC136, CCDC141, CCDC181, CCDC184, CCDC3, CCDC33, CCDC40, CCDC68, CCDC69, CCDC71L, CCDC74A, CCDC81, CCDC85A, CCDC88B, CCK, CCL22, CCL26, CCN2, CCN6, CCNA1, CCNB3, CCRL2, CD163L1, CD180, CD22, CD274, CD300C, CD302, CD33, CD40, CD5, CD52, CD55, CD70, CD74, CD96, CDC42BPG, CDCA7, CDH1, CDH11, CDH12, CDH18, CDH19, CDH23, CDH24, CDH26, CDH8, CDIP1, CDK5R1, CDK5R2, CDKL1, CDKL5, CDKN1A, CDKN2A, CDYL2, CEACAM1, CEACAM19, CEACAM5, CEACAM6, CELSR2, CEP112, CERCAM, CERK, CERKL, CERS3, CERS4, CERS6, CES4A, CFAP300, CFAP418, CFAP54, CFAP57, CFAP73, CFI, CFLAR, CGAS, CGB5, CGN, CGREF1, CHCHD10, CHMP5, CHP2, CHRFAM7A, CHRM3, CHST1, CHST10, CHST2, CHST6, CHSY3, CIB2, CIITA, CIMAP3, CITED2, CLCA2, CLCF1, CLCN4, CLDN3, CLDN4, CLDN8, CLEC11A, CLIC3, CLIC4, CLIC5, CLIP3, CLIP4, CLMN, CLMP, CLTRN, CLXN, CLYBL, CMBL, CNKSR2, CNKSR3, CNR1, CNRIP1, CNTN1, CNTN3, CNTN4, COBL, COCH, COL12A1, COL13A1, COL15A1, COL18A1, COL19A1, COL1A1, COL22A1, COL27A1, COL4A1, COL4A4, COL5A1, COL5A2, COL6A1, COL6A2, COL6A3, COL6A6, COL7A1, COX6B2, COX7B2, COXFA4L3, CPA4, CPE, CPEB1, CPEB2, CPEB4, CPED1, CPLX1, CPM, CPNE4, CPNE7, CPPED1, CPS1, CPVL, CRACR2A, CRCT1, CREB5, CREBRF, CRELD1, CRELD2, CRIP2, CRISPLD1, CRISPLD2, CRYBG2, CSAG1, CSAG2, CSAG3, CSF1R, CSF2RA, CSGALNACT1, CSMD1, CSPG4, CSPG5, CSRNP1, CSRNP3, CST6, CT45A1, CT45A10, CT45A5, CT55, CT83, CTHRC1, CTSC, CTSF, CTSH, CTSK, CTSO, CTSS, CTSV, CUTC, CX3CL1, CXCL1, CXCL8, CXCR2, CXXC5, CYB5R2, CYFIP2, CYGB, CYP11A1, CYP24A1, CYP27A1, CYP2A13, CYP2B6, CYP2J2, CYP2S1, CYP4B1, CYP4F11, CYP4F2, CYP4F3, CYP4X1, CYP7B1, CYRIA, CYSRT1, CYTH4, DAAM2, DAB2, DAB2IP, DAGLA, DAPK1, DAPK2, DBN1, DBNDD1, DCAF8L2, DCLK2, DCP1B, DCUN1D3, DDAH2, DDIT4L, DDO, DDR2, DENND6B, DEPP1, DGKG, DHDH, DHX58, DIAPH2, DIP2C, DIRAS1, DISC1, DKK3, DLG4, DLK2, DLL1, DLL4, DLX3, DMBT1, DMRTA1, DNAH10, DNAH2, DNAH3, DNAJC22, DNASE1L1, DNER, DOC2A, DOCK10, DOCK11, DOCK2, DOCK3, DOCK8, DPF3, DPP4, DPP6, DPYSL5, DRC9, DRD2, DSC2, DSCAM, DSG1, DSG4, DTNA, DTX1, DUSP1, DUSP10, DUSP16, DUSP4, DUSP8, DUSP9, DYNC1I1, DYNC2H1, DYNLT2B, DYNLT3, DZIP1, EBF3, ECM2, EDA2R, EDAR, EDARADD, EDIL3, EDNRB, EEF1A2, EEF1AKMT1, EFCAB6, EFEMP2, EFHB, EFNB1, EFR3B, EFS, EGF, EGFLAM, EGR3, EGR4, EHD3, EIF5A2, ELAPOR1, ELAPOR2, ELAVL2, ELF3, ELFN2, ELK3, ELMO1, ELOVL2, ELOVL4, ELOVL7, EMILIN1, EMILIN2, EML1, EMP1, EMP3, EN2, ENG, ENO2, ENPEP, ENPP4, ENPP5, ENPP6, ENTPD8, ENTREP1, EPAS1, EPB41L4A, EPB41L5, EPDR1, EPGN, EPHA3, EPHA4, EPHA5, EPHA7, EPHB1, EPHB6, EPHX3, EPHX4, EPOR, EPPIN, EPPIN-WFDC6, EPPK1, EPS8L1, ERBB3, ERICH5, ERMN, ERN2, ERP27, ERRFI1, ESAM, ESM1, ESPN, ETV1, EVA1B, EVA1C, EVI2A, EVL, EXOC3L4, EXOSC8, EXTL1, EYA1, EYA2, EYA4, EYS, F2RL2, F5, FA2H, FAAH, FABP4, FABP5, FABP6, FAM114A1, FAM124A, FAM131B, FAM133A, FAM161A, FAM171A1, FAM174B, FAM178B, FAM184B, FAM20C, FAM221A, FAM25A, FAM47E, FAM78A, FAM78B, FAM90A1, FAP, FARP1, FAT3, FAXC, FAXDC2, FBLN1, FBN1, FBP1, FBXO10, FBXO2, FBXO4, FBXO6, FCGBP, FCGRT, FCHSD1, FCRL5, FCRLA, FCRLB, FER1L6, FES, FETUB, FEZ1, FFAR4, FGD2, FGF1, FGF11, FGF13, FGF5, FGF9, FGFR1, FGFR3, FGFRL1, FHL1, FHL5, FHOD3, FIBCD1, FKBP10, FLNB, FLRT2, FLVCR2, FMN1, FMN2, FMNL1, FMNL3, FMOD, FN1, FNDC4, FOCAD, FOXA2, FOXC2, FOXD3, FOXE1, FOXF1, FOXF2, FOXN1, FOXO4, FOXR2, FOXRED2, FRAS1, FREM2, FRMD3, FRMPD2, FRMPD3, FRMPD4, FRY, FSD1, FSIP1, FSTL4, FSTL5, FUCA1, FUCA2, FUT2, FUT9, FXYD5, FXYD7, FYB1, FYN, FZD1, FZD10, FZD8, G0S2, GABRB3, GABRE, GABRG2, GAL, GALC, GALK1, GALNT10, GALNT13, GALNT14, GALNT18, GALNT5, GALNT9, GARNL3, GAS6, GAS7, GASK1B, GAST, GATA4, GBP2, GCAT, GCLM, GCNT2, GCNT3, GCNT4, GCOM1, GCSAM, GDA, GDF11, GDF15, GDNF, GDPD1, GDPD2, GDPD3, GDPD5, GEM, GEMIN8, GFI1, GFPT2, GGN, GGT7, GHDC, GIMAP2, GIMAP6, GIPC1, GIPC2, GIPC3, GIPR, GJA5, GJB1, GJB2, GJB4, GJB6, GK, GLB1L2, GLCCI1, GLI2, GLIPR1, GLIPR2, GLIS3, GLMP, GLRB, GLRX, GLUL, GLYCTK, GMIP, GMPR, GNB4, GNE, GNG11, GNG13, GNG2, GNGT1, GNGT2, GOLGA7B, GOLT1A, GPAT3, GPC1, GPC6, GPD1, GPNMB, GPR15, GPR158, GPR160, GPR173, GPR176, GPR37, GPR37L1, GPR78, GPRC5A, GPRC5B, GPRC5D, GPSM1, GPSM3, GPX2, GPX3, GPX7, GRAMD1B, GRAMD1C, GRAMD2A, GRAMD4, GRB7, GREB1, GRHL1, GRHL2, GRHL3, GRIA2, GRID1, GRID2, GRIP2, GRK5, GRTP1, GSDMA, GSG1, GSN, GSPT2, GSTM1, GSTM3, GTSF1, GUCY1A1, GXYLT2, GYPC, H3C6, HAP1, HAPLN1, HAPLN3, HAS2, HBE1, HBEGF, HBP1, HDX, HECW1, HENMT1, HERC6, HES7, HID1, HIPK2, HLA-DMA, HLA-DMB, HLA-DPA1, HLA-DPB1, HLA-DQB2, HLA-DRA, HLA-DRB1, HLA-DRB5, HLX, HMCN1, HMCN2, HMGA2, HNF4G, HNMT, HOPX, HOXB13, HOXB2, HOXB3, HOXB5, HOXB8, HOXB9, HOXC8, HOXD10, HOXD11, HOXD13, HOXD8, HPCAL4, HPDL, HPGD, HPS4, HRCT1, HRH2, HRNR, HS3ST2, HS3ST4, HS6ST2, HSD11B1, HSD11B1L, HSD17B1, HSD17B11, HSD17B3, HSD3B1, HSD3B7, HSH2D, HSPA12A, HSPB3, HSPB8, HTRA3, HVCN1, HYDIN, ICA1, ID4, IER2, IFFO1, IFI6, IFIT1, IFIT2, IFNLR1, IFT88, IGF2, IGF2BP1, IGFBP2, IGFBP4, IGFBP5, IGFL1, IGFL2, IGFN1, IGSF1, IL11, IL12A, IL12RB1, IL13RA2, IL17RC, IL17RD, IL17RE, IL1A, IL1B, IL1R1, IL1R2, IL1RAPL1, IL1RAPL2, IL1RN, IL20RA, IL22RA1, IL23A, IL24, IL2RG, IL31RA, IL32, IL33, IL37, IL40, IL6, ILDR1, ILDR2, IMPA2, ING4, INHBB, INKA1, INPP4A, INPP5D, INSIG1, INSYN2B, IQCF1, IQCN, IRAG1, IRAK1BP1, IRAK2, IRF7, IRF8, IRS1, IRX1, IRX2, IRX4, ISG20, ISLR, ISM1, ITGA1, ITGA10, ITGA11, ITGA2, ITGA4, ITGA5, ITGAL, ITGAM, ITGAX, ITGB2, ITGB3, ITGB8, ITM2C, ITPKC, ITPR1, ITPRID1, ITPRIPL1, IVNS1ABP, JAG1, JAG2, JAK3, JAKMIP2, JAM3, JAZF1, JCAD, JDP2, JUP, KALRN, KAT2B, KBTBD11, KBTBD6, KBTBD7, KCNA7, KCNC3, KCND3, KCNF1, KCNG1, KCNH1, KCNH2, KCNH3, KCNH5, KCNH8, KCNJ12, KCNJ15, KCNK15, KCNK9, KCNMA1, KCNMB4, KCNN4, KCNQ3, KDELR3, KDR, KIAA0319, KIAA0930, KIAA1549, KIAA1549L, KIF13B, KIF1A, KIF21B, KIF26A, KIF5A, KIF5C, KIF6, KIRREL3, KIT, KITLG, KLF14, KLF2, KLF4, KLF9, KLHDC7A, KLHDC8B, KLHL13, KLHL29, KLHL3, KLHL30, KLHL31, KLHL4, KLHL9, KLK12, KLK13, KLK6, KLK7, KMO, KPNA7, KREMEN1, KRT1, KRT15, KRT16, KRT18, KRT32, KRT34, KRT4, KRT5, KRT6B, KRT77, KRT8, KRT80, KRT81, KRT83, KRT84, KRT86, KRT9, KRTAP2-3, KRTAP3-1, KSR2, KYNU, L1CAM, LAG3, LAMA1, LAMA3, LAMA4, LAMB2, LAMP3, LANCL3, LARGE2, LAT2, LCA5L, LCE1D, LCE1E, LCN2, LCP1, LCTL, LDHC, LDLR, LEF1, LEMD1, LFNG, LGALS1, LHFPL2, LHFPL6, LHX1, LIAT1, LIF, LIMCH1, LIMS2, LIN28B, LINGO2, LIPC, LIPH, LIPK, LIPM, LIX1L, LMCD1, LMO3, LMO7, LMOD1, LMOD3, LMX1B, LNX1, LOC102723996, LONRF2, LONRF3, LOX, LOXL1, LOXL4, LPAR1, LPAR3, LPIN1, LPIN2, LPL, LPXN, LRAT, LRATD1, LRATD2, LRFN1, LRMDA, LRP1, LRP2, LRP3, LRP4, LRRC17, LRRC2, LRRC37A3, LRRC4, LRRC75B, LRRK2, LRRN4, LTB4R, LTBP1, LTBP2, LTBP3, LTF, LUM, LURAP1, LURAP1L, LUZP2, LY6G6C, LY96, LYL1, LYNX1, LYPD1, LYPD6, LYPD6B, LYPD8, LYRM1, LYST, LYZ, LZTS3, MAB21L1, MACC1, MAF, MAFA, MAFK, MAGEA1, MAGEA10, MAGEA11, MAGEA12, MAGEA2, MAGEA2B, MAGEA3, MAGEA4, MAGEA6, MAGEB2, MAGEB6, MAGEC1, MAGEC2, MAGED1, MAGI1, MAGI2, MAL2, MAML3, MAMLD1, MAN1A1, MANSC1, MAOB, MAP1B, MAP1LC3A, MAP1S, MAP3K7CL, MAP4K2, MAP6, MAP9, MAPK12, MAPK8IP3, MAPT, MARCKSL1, MARCO, MARK1, MAST4, MATK, MATN2, MC3R, MCAM, MCF2L, MCOLN2, MCOLN3, MCTP1, MDGA1, MDGA2, MDM2, ME3, MED12L, MEGF10, MEIS3, MELTF, MEOX2, METRNL, METTL27, MEX3D, MFAP2, MFAP5, MFGE8, MGAM2, MGARP, MGLL, MGP, MGST1, MIA, MICU3, MINDY1, MIPEP, MISP3, MKRN2OS, MLANA, MLLT11, MLLT3, MLPH, MME, MMP1, MMP10, MMP13, MMP15, MMP16, MMP19, MMP24, MMP7, MNS1, MOCS1, MOXD1, MPDZ, MPIG6B, MPP4, MPPED1, MPPED2, MPV17L, MPZ, MRAS, MRC2, MRGPRF, MS4A15, MSMO1, MSX1, MTHFD1, MTMR8, MTSS2, MTURN, MTUS2, MUC1, MUC15, MUC16, MUC3A, MUC5B, MUTYH, MVP, MX2, MXRA5, MXRA8, MYADM, MYBL1, MYC, MYCL, MYCN, MYEF2, MYEOV, MYH1, MYH13, MYH2, MYH4, MYH8, MYL9, MYO18B, MYO5B, MYO7A, MYO7B, MYOCD, MYOM3, MYPN, NAA11, NAALADL2, NACAD, NADK2, NANOS1, NAP1L3, NATD1, NBEA, NBEAL2, NBPF6, NCAM1, NCAM2, NCF2, NCKAP5, NCKAP5L, NDN, NEB, NEBL, NECAB1, NECTIN2, NECTIN3, NECTIN4, NEFM, NEGR1, NEK11, NEK3, NELL2, NEO1, NEU1, NEURL1B, NFATC2, NFE2, NGEF, NGF, NHERF2, NHLH2, NICOL1, NID2, NKX2-4, NKX2-5, NKX6-1, NLGN4X, NLRP1, NLRP10, NLRP11, NLRP3, NLRP5, NLRP7, NME4, NMNAT2, NMNAT3, NMUR2, NNMT, NOD2, NOG, NOL4L, NOS1, NOS3, NOX3, NPAS2, NPEPPS, NPFFR2, NPHP4, NPM3, NPNT, NPPB, NPTX1, NPTX2, NPY4R, NR0B1, NR1D1, NR3C2, NR4A1, NRARP, NREP, NRG1, NRG2, NRG4, NRIP3, NRM, NRROS, NRXN3, NTF3, NTNG1, NTRK2, NTSR1, NUAK1, NUDT17, NWD1, NXN, NYNRIN, OAF, OAS1, OAS2, OASL, OCEL1, OCLN, OGFRL1, OLFM4, OLFML2A, OLR1, OR10H1, OR4C6, OR51B4, OR51B5, OR8G5, OR9I1, OR9Q1, OSBPL6, OSBPL7, OSCAR, OSGEP, OTOGL, OTUB2, OTUD1, OTULINL, OVOL1, OXTR, P2RX5, P2RY1, P3H2, P3H3, P3H4, PADI1, PAG1, PAGE5, PALM, PALM3, PALMD, PAM, PAQR5, PAQR9, PARD6B, PARD6G, PARM1, PARP10, PARP3, PARVB, PAX3, PAX6, PAX8, PBXIP1, PC, PCBP4, PCDH1, PCDH10, PCDH17, PCDH7, PCDHA1, PCDHA10, PCDHA11, PCDHA12, PCDHA13, PCDHA2, PCDHA3, PCDHA4, PCDHA5, PCDHA6, PCDHA7, PCDHA8, PCDHA9, PCDHAC1, PCDHAC2, PCDHB10, PCDHB11, PCDHB13, PCDHB14, PCDHB16, PCDHB4, PCDHB5, PCDHB6, PCDHB7, PCDHB8, PCDHB9, PCDHGA1, PCDHGA10, PCDHGA2, PCDHGA4, PCDHGA6, PCDHGA7, PCDHGA9, PCDHGB1, PCDHGB7, PCOLCE, PCOLCE2, PCSK1, PCSK5, PCSK6, PDCD1LG2, PDCL2, PDE10A, PDE11A, PDE1C, PDE2A, PDE4A, PDE5A, PDE6B, PDE9A, PDGFRB, PDK4, PDLIM3, PDLIM7, PDZD7, PERM1, PEX5L, PFKFB4, PFN2, PFN4, PGBD5, PGCKA1, PGD, PGPEP1, PHACTR3, PHGR1, PHLDB3, PHYHD1, PHYKPL, PI15, PID1, PIGR, PIK3AP1, PIK3C2G, PIM1, PINK1, PITPNM3, PITX3, PIWIL2, PKD1L2, PKIB, PLA2G2A, PLA2G2F, PLA2G3, PLA2G4C, PLA2G4E, PLA2G4F, PLA2G7, PLAAT3, PLAC8, PLAC9, PLAG1, PLAGL1, PLAT, PLAU, PLAUR, PLBD1, PLCB1, PLCB4, PLCH1, PLCXD2, PLEKHA6, PLEKHB1, PLEKHD1, PLEKHF1, PLEKHG1, PLEKHG2, PLEKHG4, PLIN4, PLK3, PLOD3, PLPP2, PLPP4, PLPP7, PLPPR2, PLPPR5, PLXDC2, PLXNA1, PLXNA4, PLXNB3, PLXNC1, PLXND1, PMEPA1, PMP22, PNLIPRP3, PNMA2, PNMA8A, PODXL2, POGLUT2, POLD4, POLE2, POMGNT2, POMZP3, POPDC1, POPDC3, PORCN, POU2F3, POU3F2, POU4F1, PPARA, PPM1K, PPM1L, PPP1R1B, PPP1R1C, PPP1R3E, PPP1R9A, PPP2R2B, PPP2R2C, PPP2R5B, PPP4R4, PPT2, PRAME, PRB1, PRB2, PRDM1, PRDM11, PRDM5, PRELP, PRICKLE2, PRKAA2, PRKAG3, PRKAR2B, PRKCD, PRKD1, PROS1, PROX1, PRPF40B, PRR15L, PRR16, PRR5L, PRRG2, PRRT2, PRRT3, PRRT4, PRRX1, PRSS12, PRSS33, PRSS8, PRTG, PRXL2A, PSAPL1, PSCA, PSD3, PSG4, PSG5, PSORS1C1, PTCHD4, PTGER1, PTGER2, PTGES3L, PTGFR, PTGS1, PTGS2, PTH1R, PTHLH, PTK7, PTP4A3, PTPN22, PTPRE, PTPRG, PTPRH, PTPRM, PTPRO, PTPRS, PTPRZ1, PTX3, PXDN, PYGL, PYGO1, PYROXD2, QPCT, QRFPR, RAB11FIP1, RAB17, RAB26, RAB27B, RAB36, RAB39B, RAB3B, RAB3IP, RAB42, RAB43, RAB6B, RABL2A, RABL2B, RADIL, RAET1L, RAG1, RALGPS2, RAMP1, RANBP17, RAPGEF2, RAPGEF4, RAPGEFL1, RASA1, RASA3, RASAL1, RASGRF1, RASGRF2, RASGRP1, RASGRP3, RASIP1, RASSF10, RASSF3, RASSF4, RASSF8, RBBP8NL, RBKS, RBP3, RCAN1, RCN3, RDM1, REEP1, REEP2, RELN, RERG, RFLNB, RFX3, RFX5, RGCC, RGL1, RGL3, RGMA, RGS16, RGS17, RGS2, RGS4, RGS9, RHCE, RHOB, RHOBTB1, RHOF, RHOJ, RHPN1, RIBC2, RIMBP3, RIMKLB, RIMS3, RIN1, RINL, RIPOR2, RLBP1, RND1, RNF123, RNF128, RNF152, RNF157, RNF182, RNF224, ROBO3, ROBO4, ROPN1, RORA, RORB, RP1, RPE65, RPS28, RPS6KA2, RPS6KA6, RPTN, RRAGD, RRM2B, RSAD2, RSPO4, RTL3, RTL5, RTN4RL1, RTP3, RTP4, RUBCNL, RUNDC3A, RUNX3, RYR1, RYR2, RYR3, S100A4, S100A6, S100A7, S100A8, S100A9, S100B, S100P, S1PR1, S1PR4, SAC3D1, SACK1E, SAGE1, SALL1, SAMD5, SAMD9, SAMD9L, SATB1, SATB2, SBSN, SCAMP5, SCAND3, SCARA5, SCARF1, SCART1, SCEL, SCG2, SCG5, SCGB1A1, SCN1B, SCN2A, SCN5A, SCN8A, SCNN1B, SCNN1D, SCNN1G, SCUBE3, SDC2, SDC4, SDCBP2, SEC14L4, SEC24A, SELENOM, SELL, SEMA3A, SEMA3B, SEMA3D, SEMA3E, SEMA3G, SEMA5A, SEMA6B, SEMA6D, SEMA7A, SERPINA1, SERPINA5, SERPINB1, SERPINB10, SERPINB13, SERPINB2, SERPINB3, SERPINB4, SERPIND1, SERPINE2, SERPINF2, SESN3, SEZ6L2, SFMBT2, SFRP1, SH2B3, SH2D1B, SH3BGRL3, SH3KBP1, SH3RF3, SHANK1, SHC4, SHF, SHISA4, SHISA9, SHOX2, SHROOM1, SHROOM4, SIK1, SIRPB2, SKP2, SLAIN1, SLAMF7, SLAMF9, SLC10A6, SLC12A7, SLC13A5, SLC14A1, SLC16A10, SLC16A2, SLC16A4, SLC16A9, SLC17A5, SLC17A9, SLC1A1, SLC1A3, SLC1A6, SLC22A2, SLC24A3, SLC24A4, SLC25A15, SLC25A29, SLC25A45, SLC26A11, SLC26A7, SLC26A9, SLC27A1, SLC27A2, SLC28A3, SLC29A1, SLC29A3, SLC2A10, SLC2A11, SLC2A12, SLC2A3, SLC2A4RG, SLC2A8, SLC30A4, SLC34A3, SLC35F3, SLC35G2, SLC38A5, SLC39A2, SLC39A8, SLC41A2, SLC44A2, SLC44A4, SLC44A5, SLC45A1, SLC46A3, SLC47A1, SLC47A2, SLC52A1, SLC6A11, SLC6A14, SLC6A15, SLC6A2, SLC6A20, SLC7A2, SLC7A7, SLC7A8, SLC9A2, SLC9A4, SLC9A7, SLCO1B3, SLCO2A1, SLCO4A1, SLCO4C1, SLIT2, SLITRK1, SLITRK5, SLITRK6, SLPI, SLX9, SMAD6, SMIM14, SMIM22, SMO, SMOC1, SMOC2, SMPD1, SMPDL3A, SMPDL3B, SNAI1, SNAI2, SNCB, SNED1, SNN, SNPH, SNTB1, SNX10, SNX21, SOBP, SOCS3, SOD3, SOHLH2, SORBS1, SORBS2, SOST, SOWAHA, SOX5, SP140, SP140L, SP5, SPANXC, SPARC, SPATA17, SPATA18, SPATA33, SPATA4, SPATA9, SPESP1, SPINK5, SPINK6, SPINK7, SPP1, SPRED3, SPRR2A, SPRR2D, SPRR2F, SPRR3, SPRY1, SPRY2, SPSB4, SPTBN5, SRGN, SRPX, SRPX2, SRRM3, SSBP2, SSC5D, SSTR1, SSUH2, SSX1, ST3GAL4, ST6GALNAC3, ST8SIA1, ST8SIA4, STARD4, STARD8, STAT2, STAT5A, STBD1, STC1, STEAP1B, STEAP4, STING1, STK31, STK32A, STK32B, STOM, STON1, STOX1, STRA6, STX1A, STX1B, STXBP6, STYK1, SUCLA2, SUCO, SUGCT, SULF1, SULT1E1, SULT2B1, SUN3, SUSD4, SUSD5, SV2A, SVEP1, SVOP, SYBU, SYNC, SYNDIG1, SYNE1, SYNE2, SYNE3, SYNGR3, SYNPO2L, SYT1, SYT11, SYT12, SYT14, SYT16, SYT5, SYT8, SYTL2, SYTL4, SYTL5, TAC1, TACSTD2, TAF7L, TAGAP, TAGLN, TAGLN3, TARS3, TAS1R3, TBC1D1, TBKBP1, TBX10, TBX2, TBX20, TBXA2R, TBXAS1, TCAF2, TCF7, TCF7L1, TCN1, TCN2, TCTA, TDRD5, TDRD6, TDRD9, TEC, TECPR1, TENM1, TENM2, TENT5A, TERT, TEX30, TFCP2L1, TFEB, TFPI, TFPI2, TGFA, TGFB2, TGFBR3, TGM1, TGM2, TGM5, THEMIS2, THNSL2, THOC6, THSD7A, TIAM2, TICAM1, TIMP1, TIMP2, TIMP3, TJP3, TLDC2, TLL1, TLN2, TLR1, TLR4, TLR6, TM4SF18, TM4SF19, TM4SF5, TM7SF3, TMC1, TMC4, TMC7, TMCC3, TMEM130, TMEM132A, TMEM154, TMEM156, TMEM163, TMEM169, TMEM170B, TMEM221, TMEM229B, TMEM236, TMEM255A, TMEM270, TMEM45A, TMEM63C, TMEM67, TMEM71, TMEM79, TMEM86A, TMOD1, TMPRSS11E, TMPRSS13, TMPRSS3, TMPRSS5, TMPRSS7, TMT1B, TMTC1, TMTC2, TNFAIP2, TNFRSF10C, TNFRSF10D, TNFRSF11B, TNFRSF13C, TNFRSF1B, TNFRSF8, TNFRSF9, TNFSF15, TNFSF8, TNNC2, TNRC6C, TNS1, TNS2, TNS3, TNS4, TOX, TP53, TP53I11, TP53I3, TP53INP1, TP53INP2, TP63, TPK1, TPM2, TPMT, TPO, TPRG1, TRABD2B, TRAF3IP3, TRAM1L1, TRANK1, TREML2, TRHDE, TRIB2, TRIM22, TRIM36, TRIM38, TRIM58, TRMT9B, TRPC4, TRPM2, TRPM6, TRPS1, TRPV2, TRPV3, TRPV4, TRPV6, TSHZ3, TSKU, TSPAN10, TSPAN12, TSPAN18, TSPAN2, TSPAN31, TTC12, TTC38, TTC39A, TTC7B, TTLL12, TTLL7, TTYH1, TUBA1A, TUBB8, TUSC1, TXK, TXNDC16, TYRP1, UBE2QL1, UBE3D, UCP2, UGT1A1, UGT1A6, UGT8, ULBP1, ULK1, ULK3, UNC13A, UNC5A, UNC5B, UNC5D, USH1G, USP2, USP44, VAMP5, VAV1, VAV3, VCAN, VCX, VCX2, VCX3A, VCX3B, VEPH1, VGLL1, VGLL3, VILL, VIM, VIPR1, VLDLR, VNN1, VNN2, VPS37D, VSTM5, VTCN1, VWA1, VWA2, VWA5A, VWA7, VWF, WAS, WBP2, WDFY4, WDR17, WDR45, WDR72, WFDC10B, WFDC12, WFDC2, WFDC3, WFDC6, WFS1, WIPF1, WIPI1, WNK2, WNK4, WNT10A, WNT11, WNT16, WNT2B, WNT4, WNT5A, WNT5B, WNT7B, WNT9A, WT1, WTIP, XAGE1B, XCL1, XCR1, XIRP2, XK, XRCC3, XRCC4, YIF1B, YPEL2, YPEL3, YPEL5, ZBTB18, ZBTB20, ZBTB32, ZBTB47, ZBTB7C, ZC4H2, ZCCHC24, ZDHHC2, ZEB1, ZEB2, ZFHX2, ZFHX4, ZFP14, ZFP28, ZFP42, ZFP57, ZFP82, ZIC1, ZIC2, ZIC4, ZIK1, ZMAT3, ZMYND8, ZNF134, ZNF160, ZNF211, ZNF22, ZNF254, ZNF256, ZNF257, ZNF264, ZNF274, ZNF280A, ZNF300, ZNF320, ZNF329, ZNF334, ZNF347, ZNF420, ZNF43, ZNF430, ZNF433, ZNF461, ZNF469, ZNF470, ZNF486, ZNF488, ZNF492, ZNF493, ZNF513, ZNF518B, ZNF528, ZNF530, ZNF547, ZNF548, ZNF549, ZNF556, ZNF560, ZNF563, ZNF568, ZNF569, ZNF573, ZNF582, ZNF585B, ZNF608, ZNF615, ZNF616, ZNF626, ZNF671, ZNF677, ZNF681, ZNF682, ZNF69, ZNF704, ZNF726, ZNF730, ZNF737, ZNF772, ZNF773, ZNF804A, ZNF813, ZNF814, ZNF816, ZNF827, ZNF829, ZNF83, ZNF836, ZNF844, ZNF846, ZNF85, ZNF853, ZNF878, ZNF879, ZNF880, ZNF883, ZNF91, ZNF93, ZNF98, ZSCAN30, ZSWIM4, ZYG11A
Column: cd-23-0389_supplementary_table_2_suppst2.xlsx-DeSeq2_Parental_vs_Switched-Gene_symbol
Caption: RNA-seq and GSEA results in switched vs non-switched keratinocytes  Click here for additional data file

Paper: PMC10551668 (part 2 of 4)
